Source: Rummagene, which extracts columns of genes from supplementary tables. Genes are given as human symbols even where the study used another organism, and not in the table's order.

Genes (14): ACAN, BMI1, CDKN2A, CEBPA, COL2A1, FABP4, KLF4, MYC, NES, POU5F1, PPARG, PRG4, SOX2, TP53
Column: v1.xml-Table_1-Marker

Paper: PMC8627502
